Gene lists read by software from the paper's tables and supplementary files (Rummagene). Names were converted to human gene symbols, whatever the organism studied; row order is not kept.

Genes (477): AACS, ABCC2, ABR, ACO2, ACTR3, ACTR6, ADA2, ADISSP, ADPGK, AEN, AHCY, AIM2, AKAP10, AKAP13, ALG1, ALOX5, ALOX5AP, ANAPC16, AP2A1, APBB1IP, APIP, APOBEC3F, APOBEC3G, APOL3, APOLD1, ARHGAP12, ARHGAP25, ARHGAP30, ARHGAP9, ARHGDIB, ARID4A, ARID4B, ARL14EP, ARMC6, ARPC5, ARRB2, ATOSA, ATP11A, ATP1B1, ATP6V0D1, B2M, B3GLCT, BACE2, BAHCC1, BAIAP2, BAIAP2L2, BANP, BBS2, BCL7C, BIN2, BRD4, BST2, C19orf38, C19orf47, C1D, C1RL, C1S, C2CD5, C3AR1, CACNB3, CALCOCO2, CAMK2N1, CAMKK1, CAPNS1, CARM1, CASP10, CASP7, CASP8, CBLN3, CBX7, CCDC32, CCDC8, CCDC88B, CCNE1, CCNF, CCPG1, CCT3, CD3E, CD40, CD46, CD48, CD5, CD6, CD7, CD8A, CDC42EP1, CDH3, CDIP1, CEP290, CEP89, CFLAR, CGRRF1, CIB2, CLEC2D, CLIC4, COMTD1, COPS2, COX6A1, CREG1, CS, CSNK1E, CST7, CTSC, CTSS, CUL2, CWF19L2, CYLD, CYTH1, CYTH4, CYTIP, DENND4A, DGLUCY, DHX33, DIS3L2, DLST, DMAC2, DOCK10, DOCK9, DUSP14, DUSP2, EARS2, EFNA4, EFTUD2, EIF2AK3, EIF3K, EIF5A, EIF6, EPN1, EPSTI1, ERGIC2, ERI3, ETAA1, ETV6, EVL, EXOC6, FAH, FAM174B, FAR1, FARP1, FBRSL1, FBXO3, FBXO6, FCGR2A, FERMT3, FGFR1OP2, FGR, FH, FLAD1, FLI1, FMNL2, FOXRED2, FRA10AC1, FUT8, GAB2, GALK2, GATAD2A, GBP3, GBP5, GCA, GCC2, GCH1, GCN1, GDPD5, GET3, GFOD2, GMCL1, GOLGA7B, GOLM2, GOT2, GPBP1L1, GPI, GRB2, GRK2, GRK5, GRWD1, GSKIP, GSTP1, GTF3C1, GTF3C2, GYPC, H2AX, HACL2, HAPLN3, HCK, HDAC4, HDHD5, HEXD, HIPK3, HIVEP3, HNRNPUL1, HPS4, ID1, IFNAR1, IFNAR2, IL10RA, IL15RA, IL18BP, IL2RB, IMPA2, INPP5D, INSIG2, IPO9, IRF8, ISCU, ITGAL, ITGAM, ITGB2, ITGB3, ITM2B, ITPKB, ITSN2, JAG2, KCNAB2, KCTD18, KDM4B, KDM5B, KIAA0040, KIF1C, KLHDC2, KPNA2, L3HYPDH, LAIR1, LGALS2, LGMN, LIG1, LONP1, LPIN2, LRRC8C, LYRM1, LYSMD2, MAP3K2, MAST2, MBP, MCF2L, MCOLN2, MECR, MEF2A, METTL4, MGAT4A, MGAT5B, MGRN1, MICALL1, MIER1, MLST8, MLXIP, MORC3, MPEG1, MRPL21, MRPL37, MRPS6, MRTFA, MS4A4A, MS4A6A, MTCH2, MYH10, MYO1D, N4BP2L1, N4BP2L2, NAB1, NAB2, NACC1, NCKAP1L, NCKAP5L, NCLN, NCOA5, NEK7, NFAM1, NFKBIA, NFKBID, NIPAL3, NLRX1, NME1, NMI, NT5M, NYNRIN, OAS1, OPA3, PAAF1, PAK4, PARP11, PARS2, PARVA, PARVG, PCED1B, PCGF5, PCNX1, PELP1, PEMT, PEPD, PHF21A, PI4KB, PIAS1, PIK3AP1, PKIG, PLAAT4, PLCB2, PLEKHA3, PLEKHA5, PMS1, POLR1A, POLR3H, PPIF, PPM1H, PPP1R12A, PPP1R21, PPP2R5C, PRADC1, PRCC, PRF1, PRKACB, PRRX1, PSEN2, PSMA4, PSMC6, PSMD9, PSTPIP1, PTGFRN, PTP4A2, PTPN2, PTPN4, PTPRC, PTPRE, PWP1, PWWP2B, RAB38, RAB3A, RAB40C, RABGAP1L, RAC2, RAP1A, RASSF5, RBM43, RCSD1, RFFL, RFX5, RHOD, RHOT1, RIPOR1, RITA1, RNF144A, RNF213, RPP25, RPS6KA4, RUNX3, S1PR4, SACK1G, SAE1, SAMD4B, SAMHD1, SCAF4, SCARF1, SCFD1, SDC3, SERPINE2, SERPING1, SF3B4, SFMBT2, SGPP1, SH3BP4, SH3GL1, SLAMF6, SLAMF7, SLAMF8, SLC19A2, SLC25A12, SLC25A39, SLC38A12, SLC38A7, SLC3A2, SLC43A2, SLC61A1, SLC66A3, SLC7A1, SLC7A5, SLC7A7, SMARCA4, SNAP23, SNX1, SNX6, SOCS5, SORCS1, SORD, SP100, SP110, SP140L, SPATA20, SPG11, SPI1, SPOCK2, SPOP, SPOPL, SPTY2D1, SQOR, STAMBPL1, STAT5B, STK32C, STK35, STK4, STX12, STX16, STX4, SUSD6, SUZ12, SYDE1, SYNGR1, SYNM, TANK, TBC1D16, TBCEL, TEAD4, TECPR2, TECR, TENT5C, TEP1, TERF2IP, TICRR, TLK1, TMEM11, TMEM120B, TMEM147, TMEM184B, TMEM220, TMEM79, TMEM87B, TMEM9B, TMX4, TNFRSF1B, TNFSF13B, TOM1, TPCN2, TRAFD1, TRIM5, TRIM63, TRIM69, TROAP, TRPM1, TSPAN9, TTC7A, TTLL12, TUBA1C, TUBB6, TUFT1, TVP23B, TXNDC11, TYR, UBALD1, UBAP2L, UBB, UBE2O, UBR1, UBXN4, UGP2, ULK1, UNC45A, UQCRFS1, USP33, USP35, VANGL2, VAV1, VPS13C, VPS18, VRK2, WDR62, WIZ, YPEL5, ZBED5, ZBTB1, ZCCHC24, ZDHHC13, ZEB1, ZNF25, ZNF438, ZNF526, ZNF749, ZNFX1, ZRANB2, ZSWIM1
Column: aging-12-103115-s002..xlsx-S7_Table-Supplementary_Table_7_Differential_CNV_genes_between_iC1_and_iC3_subtypes
Caption: that differed between the iC3 and iC1 subtypes [23]; the results are shown in **Supplementary Tables 7**

Genes (966): AACS, ABCB8, ABCC1, ABCC2, ABCD1, ABCF1, ABI3, ABR, ACO2, ACP2, ACTG1, ACTR1A, ACTR3, ACTR6, ADA2, ADAMTS4, ADISSP, ADPGK, AEN, AGPAT2, AHCY, AHI1, AIF1, AIM2, AJUBA, AKAP10, AKAP13, AKNA, AKT1, ALG1, ALG3, ALOX5, ALOX5AP, ALPK1, ANAPC16, ANKRD9, ANXA7, AOAH, AP2A1, AP5Z1, APBB1IP, APH1A, APIP, APOBEC3D, APOBEC3F, APOBEC3G, APOBR, APOL1, APOL3, APOL6, APOLD1, ARFIP1, ARHGAP12, ARHGAP25, ARHGAP30, ARHGAP45, ARHGAP9, ARHGDIB, ARHGEF3, ARHGEF6, ARID4A, ARID4B, ARID5A, ARL14EP, ARL6IP5, ARMC6, ARMC8, ARPC5, ARRB2, ASPHD2, ATF2, ATOSA, ATP11A, ATP1B1, ATP5F1B, ATP6AP1, ATP6V0D1, ATP6V1F, ATXN7, B2M, B3GLCT, B4GALT2, BACE2, BAHCC1, BAIAP2, BAIAP2L2, BANP, BBS2, BBX, BCAN, BCAP29, BCKDK, BCL6, BCL7A, BCL7C, BIN2, BIRC3, BMI1, BOK, BRAT1, BRD4, BRI3, BST2, BTG2, BTK, BTN3A3, BYSL, BZW2, C11orf58, C19orf38, C19orf47, C1D, C1RL, C1S, C1orf162, C2, C2CD5, C3AR1, C5orf15, CACNB3, CALCOCO2, CALHM6, CAMK1, CAMK2N1, CAMKK1, CAMSAP1, CAP2, CAPN1, CAPNS1, CARM1, CASP10, CASP3, CASP7, CASP8, CBLN3, CBX7, CCDC28A, CCDC32, CCDC50, CCDC69, CCDC8, CCDC88B, CCL5, CCNE1, CCNF, CCPG1, CCR1, CCT3, CD14, CD2, CD27, CD3D, CD3E, CD4, CD40, CD46, CD48, CD5, CD6, CD7, CD72, CD74, CD84, CD8A, CDC42EP1, CDC42SE2, CDCA3, CDH3, CDIP1, CDK2, CENPC, CEP120, CEP290, CEP70, CEP85L, CEP89, CETN3, CFLAR, CGRRF1, CHAC1, CHAMP1, CHLSN, CHMP5, CIAO2A, CIB2, CIMAP1B, CIZ1, CLCN7, CLEC2B, CLEC2D, CLEC4A, CLIC4, CLUH, CMTM6, CNOT8, CNTROB, COL22A1, COMTD1, COPB1, COPS2, CORO1A, COX6A1, CPEB4, CPNE5, CREBRF, CREG1, CRKL, CRLF3, CS, CSF1R, CSNK1E, CST7, CTNS, CTPS1, CTSC, CTSO, CTSS, CTSW, CUL2, CUTA, CWF19L2, CXCL10, CXCR3, CYB5R1, CYLD, CYTH1, CYTH3, CYTH4, CYTIP, CYTL1, DAGLB, DAPK3, DBN1, DDX5, DDX60L, DEF6, DENND1C, DENND4A, DEXI, DGCR6L, DGLUCY, DHX33, DHX58, DIPK1B, DIS3L2, DLG3, DLST, DMAC2, DNAAF5, DNAJC5, DOCK10, DOCK11, DOCK2, DOCK8, DOCK9, DOK1, DOK2, DOK4, DTL, DTX3L, DUSP14, DUSP2, DYNC2I2, DZIP3, EARS2, EDEM1, EFNA4, EFTUD2, EID1, EIF2AK3, EIF3B, EIF3K, EIF4G1, EIF5A, EIF6, EMP3, EN2, EPHX1, EPN1, EPSTI1, ERAL1, ERGIC2, ERI3, ERMARD, ERP44, ETAA1, ETV6, ETV7, EVI2A, EVL, EXOC6, FABP5, FAH, FAM174B, FANCE, FAR1, FARP1, FAS, FBP1, FBRSL1, FBXL18, FBXL5, FBXO17, FBXO3, FBXO38, FBXO6, FCER1G, FCGR2A, FCHO2, FERMT3, FGFR1OP2, FGR, FH, FKBP4, FLAD1, FLI1, FMNL2, FNDC3B, FOXF2, FOXK1, FOXM1, FOXRED2, FRA10AC1, FUT8, FXN, FYB1, FZD7, G6PC3, GAB2, GALK2, GALM, GAREM2, GATAD2A, GBP2, GBP3, GBP4, GBP5, GCA, GCC2, GCH1, GCN1, GDPD5, GEMIN4, GET3, GFOD2, GLMP, GLRX, GMCL1, GMFG, GMPR, GOLGA7B, GOLIM4, GOLM2, GOLPH3, GOT2, GPBP1L1, GPI, GPKOW, GPR143, GPR34, GRB2, GRK2, GRK5, GRWD1, GSK3A, GSTP1, GTF3C1, GTF3C2, GYPC, H2AJ, H2AX, HACL2, HAPLN3, HAVCR2, HCK, HCLS1, HDAC4, HDHD5, HERPUD2, HEXD, HHEX, HIPK3, HIVEP3, HK3, HNRNPAB, HNRNPUL1, HPDL, HPS4, HPS6, IBA57, ICAM1, ID2, IFI35, IFIT5, IFITM1, IFITM2, IFNAR1, IFNAR2, IL10RA, IL12RB1, IL15RA, IL18, IL18BP, IL2RB, IL2RG, IL32, IL6ST, IMPA2, INPP5D, INSIG2, INTS1, INTS10, INTS15, IPO9, IRF1, IRF7, IRF8, IRX3, ISCU, ISYNA1, ITGAL, ITGAM, ITGB2, ITGB3, ITM2B, ITPKB, ITSN2, JAG2, JAK3, KCNAB2, KCNN4, KCTD18, KDM4B, KDM5B, KHDRBS3, KIAA0040, KIF1C, KIFC1, KLHDC2, KPNA2, KRABD3, L3HYPDH, LAG3, LAIR1, LAMP3, LAPTM4B, LAPTM5, LARP7, LCK, LCP1, LCP2, LEPROTL1, LGALS2, LGALS9, LGMN, LIG1, LMBRD1, LONP1, LOXL3, LPIN2, LRRC25, LRRC75B, LRRC8C, LSM6, LSS, LST1, LYRM1, LYSMD2, LZTR1, MAD1L1, MAN1A1, MANEA, MAP3K2, MAPK7, MARS2, MAST2, MAT2B, MBD2, MBP, MC1R, MCF2L, MCOLN2, MDC1, MECR, MED15, MED30, MEF2A, METTL4, MFSD6, MGAT4A, MGAT5B, MGRN1, MICAL1, MICALL1, MIER1, MLST8, MLXIP, MMAA, MMP17, MPEG1, MRM2, MRPL21, MRPL36, MRPL37, MRPL41, MRPS11, MRPS12, MRPS6, MRTFA, MS4A4A, MS4A6A, MSL2, MTCH2, MTO1, MTUS1, MYBBP1A, MYH10, MYO10, MYO1D, MYO1G, MZB1, N4BP2L1, N4BP2L2, NAAA, NAB1, NAB2, NACC1, NCALD, NCF2, NCF4, NCKAP1L, NCKAP5L, NCLN, NCOA5, NCOR2, NCS1, NDFIP1, NDRG1, NDUFA8, NDUFV1, NECAP2, NEK7, NFAM1, NFATC4, NFE2L3, NFKBIA, NFKBID, NHSL1, NHSL3, NIPAL3, NKG7, NLRC5, NLRX1, NME1, NMI, NOLC1, NOS3, NR1H3, NR2F6, NR3C1, NSMF, NT5DC2, NT5M, NUB1, NUDT1, NUDT8, NUP188, NUP214, NUTF2, NXT2, NYNRIN, OAS1, OAS2, ODF2, OLFML2A, OPA3, PA2G4, PAAF1, PAG1, PAIP2, PAK4, PARD6G, PARP11, PARP12, PARP14, PARS2, PARVA, PARVG, PCED1B, PCGF5, PCMTD1, PCNX1, PDCD1, PELP1, PEMT, PEPD, PGAM1, PGAP6, PGGHG, PHC3, PHF11, PHF21A, PHF23, PHYKPL, PI4KB, PIAS1, PIK3AP1, PIM2, PITRM1, PJA2, PKIG, PKMYT1, PKN3, PLAAT4, PLCB2, PLCL2, PLEKHA3, PLEKHA5, PLEKHO1, PMEL, PMPCA, PMS1, PNRC1, POC5, POGLUT1, POLD2, POLR1A, POLR2A, POLR3H, POT1, POU3F1, PPFIA3, PPIF, PPM1H, PPM1M, PPP1R12A, PPP1R21, PPP1R26, PPP2R5C, PPP3CB, PPRC1, PRADC1, PRCC, PRDM1, PRF1, PRKACB, PRRC2A, PRRX1, PSEN2, PSMA3, PSMA4, PSMB8, PSMB9, PSMC6, PSMD8, PSMD9, PSTPIP1, PTAFR, PTCD1, PTDSS1, PTGFRN, PTK2B, PTK7, PTP4A2, PTPN2, PTPN4, PTPN6, PTPN7, PTPRC, PTPRE, PWP1, PWWP2B, PYCR3, RAB38, RAB3A, RAB40C, RAB5C, RABGAP1L, RABIF, RABL6, RAC1, RAC2, RAP1A, RASA1, RASSF5, RBM41, RBM43, RBPJ, RCSD1, REC8, RFFL, RFX5, RHOD, RIPOR1, RITA1, RNASE6, RNASET2, RNF144A, RNF166, RNF213, RPP25, RPS6KA4, RPS6KB2, RRP1, RTN4R, RTP4, RUNX3, S1PR4, SACK1G, SACK1H, SAE1, SAMD4B, SAMD9L, SAMHD1, SASH3, SCAF4, SCARF1, SCFD1, SCPEP1, SDC3, SEL1L3, SELPLG, SEMA6A, SERP1, SERPINE2, SERPING1, SF3B4, SFMBT2, SFRP1, SGCE, SGPP1, SH2D2A, SH3BP4, SH3GL1, SIT1, SKAP2, SLA, SLAMF6, SLAMF7, SLAMF8, SLC19A2, SLC25A12, SLC25A15, SLC25A23, SLC25A3, SLC25A39, SLC26A2, SLC35B2, SLC38A12, SLC38A7, SLC3A2, SLC43A2, SLC45A2, SLC4A2, SLC61A1, SLC66A3, SLC6A17, SLC7A1, SLC7A5, SLC7A7, SLFN11, SLFN12, SLU7, SMARCA4, SNAP23, SNCA, SNRNP25, SNTB1, SNX1, SNX2, SNX6, SNX8, SOCS1, SOCS5, SOD2, SORCS1, SORD, SOX12, SP100, SP110, SP140L, SPACA9, SPATA13, SPATA20, SPG11, SPI1, SPN, SPOCK2, SPOP, SPOPL, SPRY4, SPTY2D1, SQOR, SRD5A3, SRGN, ST6GAL1, STAMBPL1, STAT5B, STIM2, STK32C, STK35, STK4, STX11, STX12, STX16, STX4, SUPT5H, SUSD3, SUSD6, SUZ12, SYDE1, SYNE1, SYNGR1, SYNM, SYTL3, TANK, TAP1, TAP2, TAPBP, TAPBPL, TAPT1, TARBP2, TAX1BP1, TBC1D10C, TBC1D16, TBCEL, TEAD3, TEAD4, TECPR2, TECR, TENT2, TENT5C, TEP1, TERF2IP, TFAP2A, TFAP2C, TGOLN2, THYN1, TICRR, TLCD3A, TLK1, TLR1, TMC6, TMEM11, TMEM120B, TMEM147, TMEM184B, TMEM220, TMEM250, TMEM41B, TMEM63B, TMEM79, TMEM87B, TMEM97, TMEM9B, TMF1, TMSB4X, TNC, TNFRSF18, TNFRSF1B, TNFRSF4, TNFSF10, TNFSF13B, TOM1, TOMM40, TONSL, TPCN2, TPMT, TPRN, TRAFD1, TRANK1, TRAPPC2L, TRIM14, TRIM27, TRIM5, TRIM63, TRIM69, TRIP13, TROAP, TRPM1, TRPV2, TSEN34, TSG101, TSPAN9, TTBK2, TTC7A, TTLL12, TTYH2, TTYH3, TUBA1C, TUBB3, TUBB4B, TUBB6, TUFT1, TXNDC11, TXNDC15, TXNL4A, TYR, TYRP1, UAP1L1, UBA3, UBA7, UBALD1, UBAP2, UBAP2L, UBB, UBE2B, UBE2J1, UBE2L6, UBE2O, UBR1, UBXN4, UCHL1, UCK1, UGP2, ULK1, UMAD1, UNC45A, UQCC2, UQCRFS1, USP33, USP35, VAMP1, VAMP5, VANGL2, VAT1, VAV1, VPS13C, VPS18, VRK2, VSIR, WARS1, WAS, WDR5, WDR5B, WDR62, WDR81, WIPF1, WIPF3, WIPI2, WIZ, WRAP53, WTAP, XRN1, YPEL5, ZBED5, ZBTB1, ZCCHC24, ZDHHC13, ZDHHC8, ZEB1, ZMYM5, ZNF25, ZNF277, ZNF316, ZNF438, ZNF526, ZNF703, ZNF71, ZNF74, ZNF749, ZNF791, ZNFX1, ZRANB2, ZRSR2, ZSWIM1
Column: aging-12-103115-s007..xlsx-S8_Table-Unnamed_8
Caption: 0.05, Figure 4A. Comparisons of patient OS among the four subgroups (Figure 4B and **Supplementary Figure 8**)

Genes (220): ABCC2, ABR, AHCY, AIM2, AKAP10, ALOX5, ALOX5AP, ANAPC16, AP2A1, APIP, ARHGAP12, ARHGAP25, ARHGAP30, ARHGAP9, ARHGDIB, ARPC5, ARRB2, ATP11A, ATP1B1, ATP6V0D1, BACE2, BAHCC1, BAIAP2, BAIAP2L2, BANP, BBS2, BCL7C, BIN2, BRD4, BST2, C19orf38, C19orf47, CALCOCO2, CAMK2N1, CARM1, CBX7, CCDC8, CCDC88B, CCT3, CD3E, CD40, CD48, CD5, CD6, CD7, CD8A, CDC42EP1, CDH3, CREG1, CS, CSNK1E, CTSC, CTSS, CYTH1, CYTH4, DGLUCY, DUSP14, EFTUD2, EPN1, EVL, FAM174B, FARP1, FBRSL1, FCGR2A, FERMT3, FLAD1, FLI1, FRA10AC1, GAB2, GBP3, GBP5, GDPD5, GRB2, GRK2, GRK5, GSTP1, GTF3C2, HDAC4, HEXD, HIVEP3, HNRNPUL1, IL10RA, IL15RA, IL18BP, INPP5D, IPO9, IRF8, ITGAL, ITGAM, ITGB2, ITGB3, ITPKB, ITSN2, JAG2, KCNAB2, KDM4B, KDM5B, KIAA0040, KIF1C, LAIR1, LGMN, LIG1, LPIN2, LRRC8C, MBP, MCF2L, MCOLN2, MGAT5B, MICALL1, MIER1, MLXIP, MPEG1, MS4A4A, MS4A6A, MYH10, MYO1D, N4BP2L1, NCLN, NFAM1, NFKBIA, NLRX1, PARVA, PARVG, PCED1B, PCGF5, PELP1, PEMT, PI4KB, PIK3AP1, PLAAT4, PLCB2, POLR3H, PPM1H, PPP2R5C, PRCC, PRF1, PRRX1, PSEN2, PSMD9, PTGFRN, PTP4A2, PTPRC, PTPRE, PWWP2B, RAB38, RAB3A, RABGAP1L, RAP1A, RASSF5, RCSD1, RFX5, RHOD, RIPOR1, RNF213, RPS6KA4, S1PR4, SACK1G, SAMHD1, SCARF1, SERPING1, SFMBT2, SH3BP4, SLAMF6, SLAMF7, SLAMF8, SLC19A2, SLC25A39, SLC38A12, SLC38A7, SLC3A2, SLC43A2, SLC66A3, SLC7A1, SLC7A5, SLC7A7, SMARCA4, SORCS1, SP100, SP110, SP140L, SPATA20, SPI1, SPOCK2, SPOP, STAMBPL1, STK32C, STX16, SYDE1, SYNGR1, TBC1D16, TECPR2, TECR, TMEM184B, TMEM220, TMEM79, TNFRSF1B, TNFSF13B, TPCN2, TRIM5, TROAP, TRPM1, TSPAN9, TTLL12, TUBA1C, TUBB6, TYR, UBAP2L, UBE2O, UGP2, ULK1, USP35, VANGL2, VAV1, WIZ, YPEL5, ZCCHC24, ZDHHC13, ZEB1, ZNF438, ZNF749
Column: aging-12-103115-s005..xlsx-S11_Table-gName
Caption: prognosis in that dataset; survival curves for the top 20 genes are shown in **Supplementary Table 11**

Paper: PMC7377867
